Paper: PMC13814658
Gene lists read by software from the paper's tables and supplementary files (Rummagene). Names were converted to human gene symbols, whatever the organism studied; row order is not kept.

Column: mmc1.docx-0-Abbreviations
Genes (18): CLDN4, CLDN5, CPT2, IL17A, FFAR2, FAS, MUC2, FFAR3, IL6, IL10, CLDN3, PCK2, KLK15, TJP1, MUC1, TLR5, PC, FABP1
